Gene lists read by software from the paper's tables and supplementary files (Rummagene). Names were converted to human gene symbols, whatever the organism studied; row order is not kept.

Genes (5): MYBPC3, TNNI3, TNNT2, TPM1, MYH7
Column: 438_2023_Article_2048.nxml--Gene
Caption: ClinVar database, their variant number, and their probable consequence at the molecular level (Table **2**)  Gene variants found in the Mexican patients studiedMYH7TNNT2MYBPC3ACADVL*KCNE1*SLC22A5*TNNI3TPM1

Paper: PMC10657276
